Paper: PMC13687518
Gene lists read by software from the paper's tables and supplementary files (Rummagene). Names were converted to human gene symbols, whatever the organism studied; row order is not kept.

Column: 43556_2026_625_MOESM2_ESM.xlsx-NC-Gene_names
Genes (175): ACTB AHCY AHNAK AIFM1 ALB ALDH1A1 ALDH3A1 ALYREF ANXA2 ATP5F1A ATP5F1B BCLAF1 CALM1 CANX CASP14 CCNT1 CCT4 CD44 CHTOP CIRBP CLNS1A CLTC COPRS CSTA CTBP1 CYB5B CYC1 DBN1 DCD DDX1 DPY19L1 DSG1 DSP EEF1A1 EEF1G EIF1AY EIF3L EIF4B EPPK1 ERH EWSR1 FABP5 FLG2 FLII FLNA FUBP3 FUS G6PD GAPDH GTF2I H1-2 H2BC12 HNRNPA1 HNRNPA3 HNRNPH1 HNRNPK HNRNPU HRNR HSP90AA1 HSP90AB1 HSP90B1 HSPA5 HSPA9 HSPD1 IMMT IMPDH2 ISG15 ITGB1 KRT1 KRT10 KRT14 KRT16 KRT18 KRT2 KRT5 KRT6A KRT7 KRT72 KRT78 KRT8 KRT86 KRT9 LMNA LOC102724594 LUC7L MCM3 MFAP2 MRPS15 MYH9 MYL12A MYL6 MYO1C NOLC1 NOP58 NPM1 NSRP1 NUCLEOLIN NUMA1 P4HB PCBD1 PCBP1 PFKFB3 PHB1 PHB2 PKM PPIB PPM1B PRDX1 PRMT5 PRPF31 PSMC2 PSMD11 PSMD2 PWP2 QPCTL RAB10 RAB14 RAB21 RAB2A RAB5C RBM10 RBM27 RBM28 RBM3 RBMXL1 RPL12 RPL14 RPL22 RPL23 RPL23A RPL27A RPL28 RPL3 RPL31 RPL35 RPL7A RPN1 RPS14 RPS16 RPS18 RPS19 RPS2 RPS25 RPS3 RPS4X RPS5 S100A4 S100A6 SART1 SCYL2 SERBP1 SLC1A5 SLC25A3 SLC25A5 SLC3A2 SNRPD2 SRP14 TAF15 TGM2 THRAP3 TOMM22 TPM4 TRIM21 TUBA4A TUBB4B TUFM TXN TXNL1 U2AF2 VCP VDAC1 VDAC2 VIM WDR77 YWHAQ

Column: 43556_2026_625_MOESM2_ESM.xlsx-JMDJ5-OE-Gene_names
Genes (72): ACTB ACTN4 ALYREF ATP5F1A CALM1 DCD DCP1A EIF4B ERH FLNB FUBP3 FUS G6PD GTF2I H1-10 H1-2 H2BC12 HNRNPF HNRNPK HNRNPM HRNR HSPA8 KDM8 KRT1 KRT10 KRT14 KRT18 KRT2 KRT9 LOC102724594 MYH14 MYH9 MYL12A MYL6 MYO1B MYO1C PCBD1 PCBP1 PHB1 PKM POLDIP3 PPM1B PRDX2 PRMT5 PSMD11 RAB1A RAB1B RAB21 RACK1 RCCD1 RPL23 RPL29 RPL35 RPL4 RPS14 RPS18 RPS25 RPS4X SART1 SERBP1 SLC25A5 THRAP3 TMOD2 TPM2 TPM3 TPM4 TUBAL3 TUBB U2AF2 VCP VDAC1 YWHAQ

Column: 43556_2026_625_MOESM3_ESM.xlsx-Human_Tumor_Metastasis-Unnamed_3
Genes (95): APC BRMS1 CASP8 CCL7 CCN4 CD44 CD82 CDH1 CDKN2A CEACAM1 CTBP1 CTNNA1 CTSK CXCL12 CXCR4 DAPK1 DCC EPCAM EPHB2 ERBB2 ETV4 FAT1 FGF2 FGFR4 FN1 FXYD5 GAPDH GNRH1 GUSB HGF HPRT1 HPSE HRAS HTATIP2 IGF1 IL18 IL1B ITGB3 KISS1 KISS1R KRAS LAMB1 LYPD3 MCAM MET MGAT5 MMP1 MMP10 MMP14 MMP2 MMP3 MMP7 MMP9 MTA1 MTA2 MTSS1 MYC NCAM1 NF2 NME1 NR4A3 PECAM1 PNN PSCA PTEN PTGS2 RB1 RBL1 RBL2 RET RHOC S100A4 SERPINB5 SERPINE1 SET SMAD2 SMAD4 SNCG SSTR2 SYK TCF20 TGFB1 TGFBR2 TIAM1 TIMP1 TIMP2 TIMP4 TMPRSS4 TNFSF10 TP53 TPBG TSHR TWIST1 VEGFA VEGFC
